Paper: PMC11723943
Gene lists read by software from the paper's tables and supplementary files (Rummagene). Names were converted to human gene symbols, whatever the organism studied; row order is not kept.

Column: 41598_2024_Article_81315.nxml-Table_1-Symbol
Genes (39): ABCA1, ABCB1, ADAMTS4, ALDH1A1, ANXA11, APOC1, APOE, ARHGAP36, C4B, CAPG, CD68, CDK6, CTSH, DHCR24, DMBT1, DNAH17, DPYSL3, ERGIC1, GLB1, GM2A, GPNMB, HGF, HLA-DOA, IQGAP2, JAM2, KCNJ10, LGALS3, LILRB4, MBP, MOBP, NCF2, NOTCH2, NTRK2, PPARG, PTGS2, SEMA4D, SLC18A3, SLC1A7, VAPA

Column: 41598_2024_Article_81315.nxml-Table_2-Symbol
Genes (8): CELF2, GLUD2, KLK6, MAFB, MT-ND2, MT-ND6, SELE, TLR5

Column: 41598_2024_Article_81315.nxml-Table_3-Symbol
Genes (21): ACER2, CACNA1B, CIMAP3, CREBL2, DCT, GBP4, GPR135, KCNJ16, KCNJ5, LAMP2, LSP1, MON1B, NKAIN4, OSBPL3, PACC1, PODXL, RAP2B, SLC9A2, STARD4, SYNJ2, TBC1D12

Column: 41598_2024_81315_MOESM2_ESM.xlsx-SuppTable2-Unnamed_1
Genes (98): ABCA1, ABCB1, ACER2, ADAMTS4, ALDH1A1, ANTKMT, ANXA11, APLN, APOC1, APOE, ARHGAP36, ARID3B, BID, C2CD3, C4B, CACNA1B, CAPG, CARS2, CD68, CDK6, CELF2, CIMAP3, CNN1, CREBL2, CTSH, CYSLTR2, DCT, DENND2D, DHCR24, DMBT1, DNAH17, DOCK7, DPYSL3, DRC4, EPHA10, ERGIC1, FHL1, FNTB, GBP4, GHR, GLB1, GLUD2, GM2A, GPNMB, GPR135, HGF, HLA-DOA, IQGAP2, JAM2, JPT2, KCNJ10, KCNJ16, KCNJ5, KLK6, LAMP2, LGALS3, LILRB4, LSP1, MAFB, MBP, MECOM, MOBP, MON1B, MRFAP1, MT-ND2, MT-ND6, MYBPC1, NCF2, NKAIN4, NOTCH2, NTRK2, OSBPL3, PACC1, PHF10, PODXL, PPARG, PRAM1, PRRX1, PTGS2, PYM1, RAP2B, RBM47, RGS5, SDC3, SELE, SEMA4D, SLC18A3, SLC1A7, SLC9A2, SRARP, STARD4, SYNC, SYNJ2, TBC1D12, TLR5, TRPM6, VAPA, ZNF451
